Paper: PMC3372284
Gene lists read by software from the paper's tables and supplementary files (Rummagene). Names were converted to human gene symbols, whatever the organism studied; row order is not kept.

Column: 2045-3329-1-4.nxml--Unnamed_3
Caption: Using the whole genome 4.**3**  Recurrent copy number losses in chordoma cases by aCGHCandidate genesRUNX3RBM5, FHIT, PTPRGCDKN2ATSC1PTENCHEK2
Genes (5): CDKN2A, CHEK2, PTEN, RUNX3, TSC1
